Paper: PMC10314438
Gene lists read by software from the paper's tables and supplementary files (Rummagene). Names were converted to human gene symbols, whatever the organism studied; row order is not kept.

Column: 12974_2023_2833_MOESM1_ESM.docx-0-Gene
Caption: to acquire a more precise reading of the target gene’s expression level. Additional file **1**  Additional file 1: Figure S1. The morphology of BMMs and EPCs under optical microscope. Representative the morphology of the mature macrophages. Scale bar: 20 μm.Representative colony morphology of early EPCs. Scale bar: 200 μm. Figure S2. Flow cytometry analysis of the EPCs’ specificity markersare highly expressed. Figure S3. Statistics on the uptake of Dil-labeled exosomesby macrophagesin the injured region after spinal cord injury, n = 3. Figure S4. EPC-EXOs promote axonal regeneration after spinal cord injury and inhibit apoptosis in the injured region.Immunofluorescence images of Tuj1 axonand DAPIstaining of spinal cord injury sections of mice representative of the Sham group, Control group and EPC-EXOs group at 28 dpi in wild-type mice. The white dashed area is the core of the spinal cord injury. Scale bar: 200 µmImmunofluorescence images of apoptosis staining-TUNELand DAPIstaining of spinal cord injury sections of mice representative of the Sham group, Control group and EPC-EXOs group at 3 dpi in wild-type mice. Scale bar: 100 µmImmunofluorescence results were analyzed by ImageJ, GraphPad, and SPSS, n = 3, **P < 0.01. Figure S5. qRT-PCR analysis of pri-miRNA expression in macrophages treated with EPC-EXOs or not, n = 3, nsP > 0.05. Table S1. qRT-PCR primer sequences in this study
Genes (5): CD86, SOCS3, GAPDH, MRC1, IL10
